Paper: PMC7830678
Gene lists read by software from the paper's tables and supplementary files (Rummagene). Names were converted to human gene symbols, whatever the organism studied; row order is not kept.

Column: table1.xlsx-Danggui-Gene_Name
Caption: Click here for additional data file
Genes (68): ACHE, ADH1C, ADRA1A, ADRA1B, ADRA2A, ADRA2B, ADRB1, ADRB2, AKR1B1, AR, BCL2, CA2, CCNA2, CDK2, CHEK1, CHRM1, CHRM2, CHRM3, CHRM4, CHRNA2, CHRNA7, CTRB1, DPP4, DRD1, ESR1, ESR2, F2, GABRA1, GABRA2, GABRA3, GABRA5, GABRA6, GRIA2, GSK3B, HSP90AB1, HTR2A, JUN, KCNH2, LTA4H, MAOA, MAOB, MAP2, MAPK1, MAPK14, NCOA1, NCOA2, NOS2, NOS3, NR3C1, NR3C2, OPRM1, PDE3A, PGR, PIK3CG, PIM1, PLAU, PON1, PPARG, PRKACA, PRSS1, PTGS1, PTGS2, PTPN1, RXRA, SCN5A, SLC6A2, SLC6A3, SLC6A4

Column: table1.xlsx-Guizhi-Gene_Name
Caption: Click here for additional data file
Genes (66): ACHE, ADH1A, ADH1B, ADRA1B, AR, CA1, CA13, CA2, CA3, CA5A, CA5B, CA7, CA9, CAT, CCNA2, CDK2, CHEK1, CHRM1, CHRM2, CHRM3, CHRNA2, CRYZ, DPP4, ESR1, ESR2, F10, F2, F3, GABRA1, GABRA2, GABRA3, GABRA5, GABRA6, GSK3B, HSP90AB1, IFNB1, KCNH2, KCNMA1, MAOA, MAOB, MAPK14, MAPT, MBNL1, MBNL2, MBNL3, MGAM, NCOA2, NOS2, NOS3, PIK3CG, PIM1, PPARG, PRKACA, PRSS1, PRSS3, PTGS1, PTGS2, PTPN1, RXRA, SCN5A, SLC6A2, TDP1, TLR4, TOP2A, TRPA1, TRPV1

Column: table1.xlsx-Shaoyao-Gene_Name
Caption: Click here for additional data file
Genes (100): ABCB1, ABCB11, ABCB4, ABCB5, ACHE, ADRA1A, ADRA1B, ADRA1D, ADRA2A, ADRA2B, ADRA2C, ADRB1, ADRB2, AFG2A, AHR, AKR1C3, ALOX5, AR, BCL2, CA2, CCNA2, CD14, CDK1, CDK2, CHEK1, CHRM1, CHRM2, CRYZ, CTRB1, CYP1A2, CYP3A4, DPP4, ESR1, ESR2, F10, F2, F7, F9, GABRA1, GABRA2, GLRA1, GLRA2, GLRA3, GSK3B, GSTM1, GSTM2, GSTP1, HMOX1, HSP90AB1, IL2, IL6, INSR, JUN, LBP, LGALS3, LGALS9, LGALS9B, LGALS9C, MAOA, MAOB, MAPK1, MAPK14, MAPK8, MAPT, MMP1, NCOA2, NOS2, NOS3, NR3C2, PGR, PIK3CG, PIM1, POLA1, POLG, PPARG, PPP3CA, PRKACA, PRKCA, PRKCB, PRKCD, PRKCG, PRKCQ, PRSS1, PTAFR, PTGS1, PTPN1, PTPN2, SELE, SLC6A2, SLC6A3, SQLE, SSTR1, SSTR2, SSTR3, SSTR4, SSTR5, TDP1, TNF, VCAM1, VCP

Column: table1.xlsx-Xixin-Gene_Name
Caption: Click here for additional data file
Genes (69): ACACA, ACADM, ACHE, ACOX1, ADH1C, ADRA1A, ADRA1B, ADRA1D, ADRA2A, ADRA2B, ADRA2C, ADRB1, ADRB2, AR, CA2, CACNA1S, CCNA2, CDK2, CHEK1, CHRM1, CHRM2, CHRM3, CHRM4, CHRM5, CHRNA7, CTRB1, CYP2B6, DPP4, DRD1, ECE1, ECI1, EHHADH, ESR1, ESR2, F10, F2, F7, G6PD, GABRA1, GSK3B, HSP90AB1, HTR2A, HTR3A, KCNH2, KDR, LTA4H, MAOA, MAOB, MAPK14, NCOA1, NOS2, NOS3, OPRD1, OPRM1, PDE10A, PDE3A, PIM1, PLAU, PPARG, PRKACA, PRSS1, PTGS1, PTGS2, PTPN1, RXRA, SCN5A, SLC6A2, SLC6A3, SLC6A4

Column: table1.xlsx-Gancao-Gene_Name
Caption: Click here for additional data file
Genes (75): ACHE, ADRA1B, ADRB2, AKR1A1, AKR1B1, AKR1B10, AKR1B15, AKR1E2, AR, BCL2, BCL2L1, BCL2L2, CA2, CCNA2, CDK2, CDK4, CHEK1, CHRM1, CTNNA1, CTNNB1, DCT, DPP4, ESR1, ESR2, F10, F2, F7, GJA1, GLI1, GLI2, GLI3, GSK3B, HSD11B1, HSD11B1L, HSD11B2, HSP90AB1, JAK2, JUN, KDR, MAOB, MAPK1, MAPK14, MAPT, MMP2, MMP9, NCOA1, NCOA2, NOS2, NR3C1, NR3C2, PIK3CG, PIM1, PKIA, PPARG, PRKACA, PRSS1, PTGS1, PTGS2, PTPN1, RB1, RXRA, RXRB, SCN5A, SELE, SLC5A1, SLC5A10, SLC5A2, SLC5A3, SLC5A4, SLC6A3, SOD1, TDP1, TYR, TYRP1, VCAM1

Column: table1.xlsx-Tongcao-Gene_Name
Caption: Click here for additional data file
Genes (16): AR, CDC25A, CDC25B, MAPT, PGR, POLB, PTPN1, PTPN2, RARA, RARB, RARG, RXRA, RXRB, RXRG, TOP2A, TOP2B

Column: table1.xlsx-Dazao-Gene_Name
Caption: Click here for additional data file
Genes (119): ACACA, ACHE, ACP3, ADRA1A, ADRA1B, ADRA1D, ADRA2A, ADRA2B, ADRA2C, ADRB2, AHR, AKR1B1, AKT1, ALB, ALOX5, AR, BCL2, CA2, CASP7, CASP8, CAV1, CCL2, CCNA2, CDK1, CDK2, CHEK1, CHRM1, CHRM2, CHRM3, CHRM4, CHRM5, CHRNA2, CHRNA7, COL1A1, COL3A1, CTNNB1, CYP1A2, CYP2B6, CYP3A4, DPP4, DRD1, DRD2, DRD3, DRD5, EGF, EGFR, ESR1, ESR2, F10, F2, F3, F7, GABRA1, GABRA3, GJA1, GSK3B, GSTM1, GSTM2, GSTP1, HMOX1, HSP90AB1, HSPA5, HTR2A, HTR2C, HTR3A, IFNG, IL1B, IL2, IL6, INSR, JUN, KCNH2, KDR, MAOB, MAPK1, MAPK14, MMP1, MMP10, MMP2, MMP3, MPO, MYC, NCOA2, NOS2, NOS3, NR1I2, NR3C2, ODC1, OPRD1, OPRM1, PDE10A, PDE3A, PIK3CG, PIM1, PLAT, PLAU, PON1, POR, PPARG, PRKACA, PRSS1, PTGER3, PTGS1, PTGS2, PTPN1, RB1, RXRA, SCN5A, SELE, SIGMAR1, SLC6A2, SLC6A3, SLC6A4, SOD1, THBD, TOP1, VCAM1, VEGFA, XDH

Column: table2.xlsx-Sheet1-Gene_Name
Caption: Click here for additional data file
Genes (186): ACTN1, ADAM28, ADH1C, AHNAK2, AKR1C1, AKR7A3, ALDH1A1, ALDH3A1, ALDH6A1, ANKRD22, ANP32E, ANTXR1, ARHGEF37, ASPN, ATP4A, ATP4B, B3GNT6, B4GALNT3, BCAS1, BGN, BUB1, CA2, CA9, CAPN13, CAPN9, CCKBR, CD44, CDH11, CDH3, CEP170, CHGA, CLDN1, COBLL1, COL12A1, COL1A1, COL1A2, COL3A1, COL4A1, COL5A2, COL6A3, CORO1C, CPA2, CPVL, CST1, CTHRC1, CTSB, CTSK, CTSL, CXCL17, DGKD, DTL, ECT2, ELAPOR1, ELL2, ELOVL5, ENO1, ENTREP1, EPN3, ESRRG, FAM107B, FAM174B, FAM20A, FAM3B, FANCI, FBN1, FBP2, FBXO32, FCER1G, FCGBP, FCGR2A, FCGR3A, FGD4, FGD6, FKBP10, FMO5, FN1, FOLR1, FUT9, FXYD5, GC, GKN1, GKN2, GPNMB, GPRC5C, GREM1, GSTA1, GSTA4, GUCA2B, GUCY1A1, HPGD, ICAM1, IGFBP2, IGFBP7, IRX3, ISLR, ITGBL1, JCHAIN, KCNE2, KCNJ15, KCNJ16, KLHL23, KLK11, LGALS1, LIFR, LIPF, LTF, LUM, MAL, MAOA, MFAP2, MGP, MICALL1, MMP11, MUCL3, NCF2, NEDD4L, NID2, NTN4, OLFML2B, PBLD, PDGFD, PDGFRB, PDIA2, PDK4, PGC, PIK3C2G, PLA2G7, PLAU, PLLP, PMEPA1, PRDM16, PROM2, PSCA, PTPN12, PTPRN2, PXMP2, RAB27A, RAB31, RARRES1, RNASE1, RORC, S100A10, SACK1D, SCNN1B, SCNN1G, SELENBP1, SERPINE2, SERPINH1, SFRP4, SIDT2, SLC16A3, SLC26A9, SLC28A2, SLC41A2, SLC43A3, SLC60A1, SLC7A8, SMPD3, SOSTDC1, SPARC, SPP1, SRPX2, SSTR1, SULF1, SULF2, SULT1B1, TENT5C, TFCP2L1, TFPI, TGFBI, TGM2, THBS1, THBS2, THY1, TIMP1, TMED6, TMEM171, TMEM220, TMPRSS2, TMT1A, TRIM50, UBL3, UGT2B15, VCAN, VSIG1, VSIG2

Column: table3.xlsx-Sheet1-Gene_Name
Caption: Click here for additional data file
Genes (123): ABCE1, ACTB, AKT1, APP, ARRB2, ATF2, BAG3, BAG6, BRCA1, CAND1, CBL, CCDC8, CDC5L, CDK1, CDK2, CDKN1A, CFL1, CLTC, COPS5, COPS6, CSNK2A1, CSNK2A3, CTNNB1, CUL1, CUL2, CUL3, CUL4A, CUL4B, CUL5, CUL7, DBN1, DDX5, EED, EEF1A1, EGFR, ENO1, EP300, ESR1, EWSR1, FBXO6, FLNA, FN1, FUS, GAPDH, GRB2, H2AX, HDAC1, HNRNPA1, HNRNPA2B1, HNRNPD, HNRNPF, HNRNPK, HNRNPM, HNRNPR, HNRNPU, HSP90AA1, HSP90AB1, HSPA1A, HSPA1B, HSPA5, HSPA8, HSPA9, HSPB1, HSPD1, HUWE1, ILF3, IQGAP1, ITGA4, LIMA1, LMNA, MCM2, MCM5, MDM2, MYC, MYH9, NPM1, NUCLEOLIN, OBSL1, PABPC1, PAN2, PARP1, PCBP1, PCNA, PPP1CA, PPP2R1A, PRKDC, PRKN, PSMA3, RACK1, RPA1, RPA2, RPL13, RPS2, RUVBL2, SF3B1, SFN, SHC1, SIRT7, SMURF1, SNW1, SQSTM1, SRC, STAU1, TARDBP, TP53, TUBA1A, TUBB, TUBG1, U2AF2, UBC, UBE2I, UBL4A, VCAM1, VCP, VHL, VIM, XPO1, XRCC6, YWHAB, YWHAE, YWHAG, YWHAQ, YWHAZ
